Paper: PMC5123897 (part 1 of 4)
Gene lists read by software from the paper's tables and supplementary files (Rummagene). Names were converted to human gene symbols, whatever the organism studied; row order is not kept.

Column: mmc2.xlsx-Monocytes_Fairfax_et_al_2012-Table_S2_Lead_eQTLs_overlapping_the_PIRs_of_their_target_genes
Caption: physically contact the promoters of the genes they regulate (false discovery rate [FDR] <10%; **Table S2**)  Table S2. Lead eQTLs Overlapping the PIRs of Their Target Genes, Related to Figure 5Tab 1: monocyte-specific eQTLs (Fairfax et al., 2012). Tab 2: B cell-specific eQTLs (Fairfax et al., 2012). Tab 3: eQTLs detected in whole blood (Westra et al., 2013)
Genes (804): MTMR10 IGFBP7 ASB8 PPIB HORMAD2 RARS2 IL1B ATXN7 MEX3B FNDC3A INKA2 DNAJC27 POPDC2 SPATA19 FZD2 PADI4 TGFBR2 MARCHF8 THBD DPF2 ATOH1 SIRT1 ZFP1 PSMC3 MOB3B FBXL5 RXRG GNLY ENG OSBPL2 ERCC1 SKP1 PARD6A ZDHHC18 SERINC5 NUDCD3 MGAT4A LNPEP CD8A HAPSTR1 WNK1 SRP68 KDM1B BLTP3B CXCL8 TBXAS1 SLK ANXA3 SLC25A42 EHD1 GARIN5B PPP1R16B BBLN SEPHS2 THAP4 CTSE ATP1A4 TCF12 CHN1 THEM4 MB SOCS4 PMP22 ADCY9 OLR1 NFX1 CREBZF CNTRL SMU1 PIKFYVE SNX27 TNFAIP8 SYNJ2 AKTIP CSF1R LEKR1 UBE2D3 PSMG1 TRMT6 GIN1 MAP1LC3A BMP2K MAP7D1 PML GZF1 CSTF1 RB1CC1 NANOS3 DEFB134 NFATC1 PIGN CREB3L2 AFG2B MDM2 GAR1 MRPS21 CYC1 H3C6 TRIM24 ZMYND8 HTATIP2 FABP2 ZSWIM7 UPP1 GID4 EXOSC2 AMPH AASDH WFIKKN2 GXYLT1 C9orf72 STIM1 GFOD2 MCEE C1orf115 SLC16A14 TSEN34 MAP3K1 ALPK1 TENT5B EEF1A1 ACOT13 GRK5 DSTN LHFPL2 OPN3 SEC14L1 TOMM20 IL1RAP NFIL3 THNSL2 THOC1 SPAG7 POMGNT1 AFF1 ANTXR2 CFAP36 RWDD2A MANSC1 APP NPAT MERTK BRWD1 SWAP70 ING2 GSR PPP2R1B COG5 CEP104 CRISP1 JMJD1C INPP5E MYO1D PICALM CNRIP1 RCSD1 CLDN5 TGFBI SPAG9 DERL2 LRRK2 MAP3K7CL HLX SCO1 GPRIN3 MKKS ABCB8 ELF2 SYTL2 BTG3 AHCTF1 RNF144A TRIT1 BLM LRRFIP2 LPAR2 AMZ1 ARMC6 COL28A1 SERPINB9 ZNF614 TIMM10 PHLDB2 PAQR6 DRC8 SLF1 TRAF3IP3 HBG1 TBC1D4 SBK2 VWA5A CDH23 HDAC7 ANXA11 ST6GAL1 PTPRE LY6G5C ZBTB46 DPF3 LPAR1 EIF2B5 TAX1BP1 THYN1 SORBS2 OTULINL SAMD4B BCL7A NSA2 PRR16 ZBTB4 HNMT GNAI3 EMILIN2 CD22 PPARG GRIK4 ARL6IP5 MYBPH IQGAP1 DAPK1 CMTM3 VMO1 ABCC1 FH PIGK HENMT1 VCPKMT NPC1 INPP5D CPED1 ZNF234 PPIL3 FOXP4 SSBP2 ZMPSTE24 CD79B SNAPC3 NR1I2 GALC NDUFB6 RBM48 BMP4 LIPA SNAPC4 S100PBP MICU1 RAD51C CEP44 SMARCB1 DRD3 LATS1 CCDC184 TPP1 SGF29 IL17RA USP48 CLP1 ELAPOR1 TPRG1L KCNAB3 ARHGAP24 MOBP ZFHX3 NFKB1 HIPK3 ADGRL4 MANBA TOR1AIP1 PRIMPOL PTPN12 ATPAF1 SC5D LEPROTL1 BID CAPRIN2 NEDD4L KLLN SHISAL2A SMIM20 GAPT RNASE6 RCCD1 MAF NLRP13 BRDT IFT56 ADPGK TOM1 METRNL RMI1 DHRS12 CBX3 MAPKAPK3 TMEM223 AGTPBP1 IMP4 BRD7 CAB39 RHOT1 PPP2CB CEP192 LILRA3 S100A13 CHSY1 DNAJB12 SERPINB1 OR8D2 GLUL SPATA1 RBM19 TMEM245 EPS8L1 MEGF9 NEMP1 CDK13 CAMK1D KCNG3 SMCHD1 HYDIN LRCH1 C1QB PAFAH1B3 NNT SIRT5 FBXO34 KYNU HK2 CIBAR2 ZNF398 ATXN2L ATM LDHC TAF5L SUGP2 ST3GAL4 BNIP1 MOCS2 ZMAT3 CTNNAL1 PHAF1 SFMBT2 BAZ1B VAMP8 SPRED1 APOL1 ABI1 SMPD1 BACH1 GSTO2 MYLIP RPGRIP1L RARRES1 MAGI3 RBM23 SRGN TRMT10C WSB2 MPC1 SH3BGR CBARP TMEM60 CPQ EPRS1 C1GALT1 IRS1 NUDT2 MAPK1 GNAQ ANKIB1 RAB34 PRDM1 CNDP2 MPZL1 MYL12A IL18BP MARCHF3 OLFML3 PCDHB9 STAMBPL1 CD1A SNCA KCMF1 FAXDC2 CUX1 NDN FLOT1 MED6 TCTN3 FPGS ADAM19 POLE3 PPTC7 ME2 DNAH6 ZNF652 KPNA4 ACAD8 IRF2 SLC25A37 UNCX LIN54 PLEKHG6 COG1 CNPPD1 CDPF1 TRAK2 COPB1 NAA35 SLC16A5 CD86 ANKLE2 PPOX LRPAP1 PROX1 ZMYND15 CHD1L VOPP1 RWDD1 RESF1 PTPRJ UNC45A SNX20 GLCCI1 NDUFS4 AGTRAP EFHC1 PSMD5 NECAP2 POLR2A HSF2 ADCY4 TRAF6 FAM120AOS GPR162 RIOK3 RBM6 ETS2 RNLS ANKRD35 GSK3B BRAF SH3BP5 EXT1 EZH2 ACOT7 TMEM128 ABTB2 DNAJC5 MAD1L1 CRTC2 MLF2 MLLT10 H4C4 RAB2A ANAPC13 SH3GL3 NUMB RHBDD1 REEP3 CHD7 CBLB GFI1 GPR151 IQCK CYP26A1 ZKSCAN2 CAPZB OSTC KANSL2 XKR6 FAM151B GCSH KCTD9 ZFYVE26 JADE1 SMIM29 HECTD3 FBXO3 CCDC18 SLC15A4 FTSJ3 KAZN IRS2 P2RX3 BTN2A2 HDGFL2 MFAP3 FBXO33 UBXN11 EXOC1 VAT1 ALDH8A1 CLDND1 GAD1 CLIP4 RETREG1 CANT1 C1orf122 CFAP46 NOC3L FNBP1 PHPT1 IL19 TGOLN2 DARS1 TSHR NXF1 PID1 UBE3C PUS7L PLIN2 RAB13 FEM1C SAP30L C2CD5 STAU1 CCR2 PLXDC2 RNF167 PWWP2A GASK1B NSL1 PRR14L DIP2B ENTR1 USP6NL NOD2 KLHL42 RHBG LCMT1 IL6ST SIRPA FRAT2 VWF UFD1 HEG1 KRTAP1-5 SLC35H1 VMA22 VTA1 MBP MPPED1 TNFRSF10B CASP9 RORC AKR1C2 MTMR11 FAM107B NR3C1 CD6 CTSC MARCHF6 DUSP12 REEP1 PRKCD MARCKS CD9 CDC42EP3 NUP210 FBXO36 TEX55 CACNA1G CAMK2D TOX2 VNN2 RAPGEF1 VPS13C NDC1 ABHD2 DFFB RABAC1 ANKRD24 GRIN2A CLDN10 SOS1 RBM43 DHRS1 AGFG1 SLC26A8 RO60 TMEM70 C16orf86 FDFT1 RETREG2 PPAT CLIP2 CCM2 RFWD3 MTFR1 MIER1 SLC20A1 GRID1 SLC1A4 FOXRED1 CAPN1 ZNF225 MBNL2 OLFM2 NQO2 CHCHD7 RAB27A PLEK KCNAB1 PRMT2 E2F4 ELOVL6 ARF4 EFR3A OSBPL3 PTGER4 CHST15 PIK3C2A CPEB3 NELFB MED19 CAMSAP1 MAL CALML5 SLAMF1 ANXA6 FGF1 CWC22 SNAPC1 SLC44A1 PAK1IP1 CYP2D7 SMIM1 COLEC12 ABHD12 PCCA PSMB1 HMGA1 ARHGAP27 SLC38A1 CX3CR1 HMX2 SKIDA1 SEMA4D COQ5 PAG1 CMTM4 HMBOX1 ZDHHC5 TPCN1 SERPINB6 ATP5F1D CUL1 BCL2L13 LARP4B TUFM SCRN1 CD209 CPSF2 NR4A3 RAB28 AP3M2 MPZL2 SLC2A4 MXI1 ZDHHC1 EFNA5 C3orf18 SACK1D PDGFC NUP107 IL4R IKBIP GAS7 TRAK1 TNFRSF1A TMEM114 TMEM116 PDIA4 CTSL SMNDC1 MAP7 ARPP21 RGS14 PLSCR5 HAGH PLEKHB2 SERTAD3 CYTIP TRMT112 NMRK1 ATG16L2 SLC6A17 DACH1 GLYATL3 MRPL18 NECAB2 ARL14EP LYAR RBPJ ZFYVE16 BZW1 NASP ZMIZ2 RBL2 CHD9 DCUN1D4 COASY SH3PXD2A SETD6 NACC2 PITPNA MFHAS1 NR1D2 RAC1 ENKUR SLU7 FHL2 OSBPL11 TUBB6 LILRB2 ABCF2 CLEC2D IVD ATP7B PWP1 THEMIS2 CEP63 FOXN2 ZNF530 CDC50A METTL22 CDS2 CETP ENTHD1 TGM1 SLC8B1 ADD1 SRI CHI3L2 SYT17 BAG1 WASHC4 SMG5 AKAP10 UHMK1 OR1E2 RNF151 BACH2 TIAM1 NDST1 ELOVL5 TNFSF8 EML4 RAB21 MYL12B ITGAX DRC7 SMAD7 HSD3B7 THBS1 STC2 NCOR2 FBXO7 CLCN1 RYR3 EARS2 AHR GIMAP8 SPATA16 RWDD2B APOA2 MICB MIS18BP1 NRAS AURKA VPS35 GCN1 CREBRF CDX2 TRDMT1 CAPN15 MFSD6 TMOD1 HEATR5B NUS1 LY96 CMIP ADRA1D LPIN2 CFDP1 RAP1B NTRK2 OSTF1 NLE1 ZNF318 FSCN1 ALCAM RHBDD2 CD93 LMNA RPL12 AGPAT5 KIAA0232 NCK2 PLEKHF2 PSTPIP1 FIGNL1 SENP7 TRPT1

Column: mmc2.xlsx-B_cells_Fairfax_et_al_2012-Table_S2_Lead_eQTLs_overlapping_the_PIRs_of_their_target_genes
Genes (510): SLK VNN2 CEP70 C9orf85 EPRS1 GCN1 PSMB8 NSUN6 WDR73 MED6 SEMA4D SGCE CAMSAP1 CEP63 COG5 MSR1 C1orf122 CCT7 HAGH ARL4C BABAM2 MRPL22 ZMIZ2 TMEM245 UBASH3B KLHL2 ACVR1 PTPRA THBS1 NPC1 FAR1 SERPINB9 BCL2L13 RBBP6 CUX1 HMBOX1 MARCHF6 CEP104 EIF2B2 SGF29 ZBTB14 PRIMPOL SST RPRD2 MCM4 ARHGAP21 TNFAIP8 TPP1 TBC1D2B SNX2 PAM PKHD1L1 MBP NMB OSGIN1 CDKN2D KCNAB1 AKAP8 CNPY3 ZMYND11 HMGB2 ZNF648 KDM7A CDK19 DUSP22 EIF3J RPIA STK17B FOXF2 FZD2 MCEE LRFN3 SNORC SFR1 RHOH KIF21B RCCD1 CMIP PML RASA3 SLFN5 H2AX TRMT112 ERBIN RIOK1 ETS1 KIAA1191 C6orf52 IL17D NFIL3 TTC39B ZFP36L1 VASP UBE2E3 ARFGEF1 CSF1R CEP192 TMED5 SNTB2 RNASE6 LMBRD1 RWDD1 ZDHHC5 CSK IER5 CREBRF GAS7 LPIN2 GRK5 SLF1 ERCC1 OGDH FNBP1 NRARP NEK10 HK2 YPEL5 UBR3 FAM177B NDUFAF6 PLCG1 NUDT2 AKTIP SLX4IP MMUT PDILT CFLAR PPP1R12C FHIT CMTM3 TSLIG3B DRAM2 SEPHS1 PDZD2 PLEKHG1 SLC25A37 GAB2 TNS3 OR5M10 SLC45A2 TRIM40 LNPEP DUSP10 NSA2 CNN3 FOXC2 RNF141 PDZD8 TEK EXTL2 INPP5E ABCC8 COA1 PRMT2 TEX2 DHX9 UST GSR CCND2 MOXD1 GNA13 KCTD1 STARD5 ARL14EP MR1 EXOSC1 TCERG1 TEF LYAR NCOA3 CENPC C9orf72 PCDHB7 CLVS1 MPEG1 PCNA RBM43 MYO5A AKIP1 KLRB1 PELI2 PTPN12 CCM2 GSTO2 CNOT8 PCIF1 TFCP2 MARCHF2 DHX35 LONRF1 STAP1 TOP2B GBP4 CDS2 RAB21 TSPAN11 VCPKMT DEAF1 SERPINI1 CLK4 TRABD2A BACH2 CSNK2A1 FOXO1 SOS1 ENTREP3 CHI3L2 PRKRIP1 BIN1 NLRC3 BNIP3L NMRK1 EDEM2 PLEK ZNF586 DNASE2B RP1L1 GCC1 CLIP2 GBP6 STON2 PLEKHB2 ZNF875 TRIM47 CLEC4G PSMD8 FOXJ2 MARCHF8 EMC9 HPCAL1 FAM168A THEM4 GAS2 TMOD1 SYT17 CD226 RNF144B CD46 MARCHF3 CPQ PPIL3 EZH2 THAP4 MRPL32 CLTA QKI CUL3 DAAM1 TMEM71 VWA5A FCER2 LDHC IRF4 PTEN FBXO8 MXI1 GRB2 HAPSTR1 BAG1 SEC11A SAXO6 TREML2 LTBP1 SLC38A1 SOCS4 EDEM3 KIF5C DLX5 CYB5A DEGS1 ANKRD40 CNDP2 RCSD1 ATM FLNB KYNU STMN1 STK24 CLNS1A TAS2R8 NXN ERCC6L2 NCOR2 EHD1 CSGALNACT1 SRI BLVRA RNF6 SWAP70 ST6GAL1 SH3BP5 MCM8 FCRL5 ANXA11 DTX1 PTPN2 TIMM10 CD86 FNDC3B MAT2B SURF6 RRP36 MKRN2 GPR55 UMAD1 PHACTR4 JAG1 DCLRE1B RBM23 CDK13 TNFRSF19 DSTN GGPS1 FIGNL1 LGALS1 EML4 REL NEDD4L APLF URB2 MAN1A2 LEPR LYRM7 SLC16A14 PDLIM1 NDUFS1 CCR2 TMEM60 SDHAF3 TMEM158 ILF3 MTERF3 CENPK NLRX1 R3HDM1 RHBDD1 SEMA4A PLOD1 ZDHHC18 CECR2 MFHAS1 BCAS4 MAP7D1 PRPF19 CNIH1 TNFRSF10C AFTPH PLAUR SPATA16 OR2B6 XKR6 HOPX FOXN2 GINM1 LRRC74A BAMBI PAX1 ST3GAL5 TRAF3IP3 BRPF1 KLHDC8A TTC39C KLK13 MTUS1 TBC1D4 ABL1 SMG9 NUDCD3 TUFM THBD CD6 PLCL2 PPOX KRT33B KRABD5 NUP107 MICU2 GIMAP8 QRSL1 HSF2 TMX4 LEF1 HSPA1A LY96 ING1 MASTL TMPRSS4 HEG1 C1orf115 BCL6 ZNF140 NUAK1 RNF144A ADORA2B EHD3 PCNX1 PACSIN2 LILRB2 DHRS3 ISCA1 SLC25A39 ATP1B3 CNIH4 CSGALNACT2 NOC3L CBL KRT2 FCRLB DSP GIMAP7 DERL3 PAG1 RO60 TRIM69 PIM1 RNF167 SAP30L MACC1 CLEC16A MIDN JUN LDLRAD4 KRT38 OTUD4 NEK3 FRY CLEC2D CISD1 USP53 CATSPERE CD2BP2 TRAF6 SERPINB1 IKBIP TCF12 SNAPIN SLC9B2 KCTD9 NFATC1 GAPT DFFB PLIN2 UTS2B SAMD9 ZFYVE27 CYTH1 GLCCI1 MGAT5 TRIM24 CYP24A1 PTBP3 PPM1M SLC1A2 DIPK1A LY6G5C RPL37A RCE1 OR13A1 METTL22 CEBPG STK32B PKIG PIGN GGA2 CYTIP ZSWIM7 FBXO34 PHPT1 CDH26 HMGB1 BZW1 SLC43A2 CCDC50 PHLDA1 TET3 SH3YL1 ANKRD42 MYLIP OSTF1 BANF1 CDH23 GIN1 SKI DHRS12 TRIO MED22 HLA-E ARHGEF3 BHLHE23 BNIP1 ENTPD8 BARD1 MADD SS18 ZNF234 HTATIP2 PFKFB2 RRBP1 ARHGAP24 PAIP1 DCPH1 FSAF1 WNK1 JUP CYFIP1 NUP42 TRIM33 LRRK1 RGS10 PECR

Column: mmc2.xlsx-Whole_Blood_Westra_et_al_2013-Table_S2_Lead_eQTLs_overlapping_the_PIRs_of_their_target_genes
Genes (1057): SEPHS2 NOG ADAM19 CPNE8 ST3GAL4 CD226 NDC80 COL17A1 NDN RIPOR2 THBD NMRK1 MRFAP1 DUSP5 RTTN IMP4 USP38 RAD54B GMIP SPTLC2 TENT5C VEGFA MYO1D SEMA4D RIOX2 PGAP2 ZNF282 MARCHF6 SLC11A1 PRR5L CHD2 DDX20 TESMIN AEN CEP104 VMP1 TCF12 THEM4 SELENOS GPRC5C BCL2L13 NHLRC2 LTAP1 IQCK PWP1 UBALD2 MAFB IRX3 MPZL1 COASY TP53I11 MRPL32 M6PR ARID5A ELP1 ALAD PLEKHB2 ACAD8 KPNA5 SPI1 ZNF212 SLC2A6 COPZ1 VPS37D PDIA4 ARL5A CD47 AACS CREBRF TDP2 BAZ2A TPR GADD45A CHAF1A PITPNA CUX1 ARMC6 SLC25A28 SPAST BCAM DDI2 PLAA PPIL3 WDR73 JADE1 H1-2 EMILIN2 MBNL2 ASCC1 GLB1L3 RAB21 RYK CIAO1 PCED1A PMAIP1 HEG1 SORL1 RASA3 CDC42 FAM222B HHEX PBX4 ADD3 WASL SLF2 CDH23 SPOP CNOT6 DDX56 SPRTN OSBPL3 TOPORS PKIA ITPRIPL1 RAB6A CHI3L2 PFKM SOCS4 ACBD3 UHMK1 AKAP10 SPAG7 POGLUT1 GGCX MAPK14 TPP1 L3MBTL4 IKBKB CUBN ISOC1 PTPRE MAN1A1 PLXDC2 MMRN1 RPUSD4 GNG5 TXNRD1 THRA PLCL1 KRIT1 KLF12 CMC2 RHOB SIPA1L1 CD9 SERTAD3 SLK RARS2 ROPN1L PLOD1 DRD4 SSTR3 COL24A1 GINM1 C3orf18 FAM168A LPAR1 BLM CLDND1 CLNS1A EPOR TMEM268 BRPF1 ANAPC13 MAP7 APOLD1 H3C4 ARRB1 SUZ12 TCF15 TRIM69 TMEM131L RAP1B SAP30L GNB4 ARHGEF40 SLC38A7 ADAM10 ZNF195 CBL STAT5B BCL9 MEF2D FZD3 TRIM28 AEBP1 H2AJ KIAA1191 VASP TNFAIP8 HAPLN3 INKA1 ASPRV1 DCLRE1B COX10 RNF38 IQCB1 EXT1 SIRT5 ATP6V1D KIF21B RPS6KA5 RNF20 UST TMEM252 EXOC8 PDLIM1 GDI2 TET3 POLR1E SLC20A1 CMTM2 FAM120AOS TGFBR2 TMEM60 IRF6 ZSWIM6 RNF44 PHF21A C3orf38 MDH2 COMMD7 BACH2 DBNL GAB1 SEC11A HTR3A LEPROTL1 GTF3A HK2 RASGRP1 PCIF1 TNFSF8 KCTD20 NXF1 LIN54 PHC3 MYO5A RAD23B NUP160 STARD5 TRIT1 MPC1 G3BP2 DMTF1 PTPRJ RAPGEFL1 DENND2C GPNMB TNS3 CISD1 ZDHHC20 INPP5E CTNNAL1 SAMSN1 PLEKHF2 DARS1 LSM14A PLCD1 FASLG IFT122 GET1 TRRAP COPS3 DCAF7 FCRL5 GBP4 DHFR2 LYRM1 FRAT2 MGAT4A RNASE1 HELZ IL10RB RETREG1 PNN IL4R PPTC7 LEFTY1 DLL1 C1QC ILF3 TOMM20 DCPS TMEM116 PREX1 ING3 IL1RAP KCNAB1 RAD51C STK17B MADD FIP1L1 CCDC50 SNRPA DCTN2 CPQ OPN3 ERCC6L2 SDCBP2 POLDIP2 GIN1 CCL28 GATAD2B SNX27 MAP2K3 RORC GIMAP8 ADAM30 LYAR ATPAF2 LDAH SAFB SERTAD2 PSD2 TRIM33 CETP MRPS15 COL5A2 VCPKMT MTFR1 PAFAH1B3 F5 DAPK2 FAXDC2 UBE2G1 MPI SLC15A4 ACSS1 CXCR4 C11orf24 KLF10 GNAQ FEM1C CNIH1 CLIP4 PTPN4 GGT6 SLC23A3 PUSL1 RIPK2 PECR ERCC1 GASK1B UBA7 KLHL22 GCC2 AOX1 PITPNC1 TM2D2 FUZ NUMB SLC1A4 GNG7 NDST1 PLAUR DDX24 LYRM4 TRIB1 SUMF2 CLCNKA RMDN3 CHD7 FDFT1 USP14 TLE4 IL4 NMI PLSCR1 MTNAP1 PCM1 TSPAN2 ST3GAL6 CRIP2 HNMT ZNF614 COG1 ARHGAP24 PLCG1 THYN1 NT5E TRAPPC3 LY9 PIGV RRBP1 CHUK USPL1 SEMA4A TRAF3IP3 MIDEAS ACACB MAP2K6 OR13A1 MYL6 AP3M2 TUFM REL SYT17 TCTN3 STARD7 RMND1 CPEB4 FSCN1 LITAF KRCC1 BIRC3 ZFP1 ZDHHC5 USF2 TALDO1 HMGB1 STIM1 NIPSNAP2 AASDH MTF1 TRPV2 UFL1 NR4A2 NAXE SAR1B RFXANK TGFBI IFNAR1 ODF2 ATP2B2 XPR1 PEA15 RNF141 SRPK2 MYLIP MANBAL TRAK1 ZNF24 MCM7 ACADM TIAL1 TSPYL4 MXI1 POC1B SLC39A11 KLF13 RPS6KA4 ALDH18A1 AP4E1 MAP3K8 MSANTD2 DUS4L TRIP12 CALM1 SENP7 JUN RPAP3 TNIP1 CLSTN3 SERPINB1 HAPSTR1 TENT4B PCCB HEMK2 REC8 TCF7 CSNK2A2 RBM6 TSPAN9 LMAN2 SEMA7A CHRNB1 CDC42SE2 ZNF426 NPLOC4 CYB5A PCED1B PIP4P1 MMACHC EPM2AIP1 ASAH1 GPR19 TNFRSF19 TFDP2 RANBP3 RWDD2A PHF13 BCAS4 FCRL2 HTATIP2 NOD2 SNAPC4 PRSS23 ERP29 MBD2 OTULINL CACNA1E PHF3 PCNX4 ABCC1 LTBR MSI2 LMNA QKI CDKN1B UBE2O CORO1C SWSAP1 DFFB LARP1 CCDC200 ITM2B SELENBP1 TLR1 CLCN1 SLF1 GHITM COPB1 CAMK4 SCO1 NEDD4L PUS7L TOP2B DUSP6 PAICS ACTR5 TNFRSF1B LZTR1 EZH2 ANKRD16 RTN4 ALG5 MCM8 PPWD1 CSGALNACT1 MTMR11 SRI KAT6A ANTXR2 ATPAF1 SFMBT2 COPS6 ARL5B DHRS7B HSPBAP1 LRRK2 KATNBL1 S1PR5 DHRS9 CMTM7 FRMD3 MIIP INTS9 SDSL ZDHHC18 TMEM167B S100A9 TMED4 TBC1D4 SPRYD3 CAB39 C1QA SERINC5 CASP8 ETV3 FAHD1 ANKRD35 TBC1D31 GLCCI1 HPCAL1 LLGL1 SLAMF7 RBIS VCP TEPSIN BANF1 GAB2 ACD H2AC6 BRD7 SLAMF1 PELI1 HERPUD1 SLC49A4 CLEC2D RSBN1L KIAA0319L PRKCB ACTR8 UTP25 FCRLB ATP8B2 CNNM4 GID4 ELF1 GSR H2AC8 DHX8 RREB1 FANCE GOSR1 S100A10 GNAI3 ZNF121 SEMA3A ETS1 LY96 MYBPC3 PACSIN2 RPIA PTPN1 OGFR STAU1 IRAK2 MAP3K7CL THEMIS STK11 UBTD1 ENO3 THEMIS2 ARID1A IRF1 MERTK VHL PAG1 CYFIP1 H2BC5 TRAF2 TMEM88 STX4 PICALM CSF2RB ST3GAL5 CNIH4 C2CD5 VPS35 BMF RAB28 USP48 ATP7B CSF1R TMEM230 IL7R DOCK5 COQ5 KHK SELENOF NOL12 PTBP3 PADI4 IRAK4 CHMP2A EED EIF2B2 LTB ZNF875 HDHD5 IL1B SNX2 CTDSP1 ATP5MJ C9orf40 NXPE3 MARCHF5 ARIH1 NSUN6 ANKH MAP3K1 ATP6V1E1 FOXRED1 NLN ME2 TYK2 FBXL5 TMEM245 MAPRE2 WDR37 NHERF1 TOR1AIP1 RHBDD1 GIMAP7 FAM241A SURF6 RFWD3 RNF145 ZNF501 REEP1 EPRS1 DIXDC1 MRPL23 BCL2L11 TPST1 NELL2 OR7D2 OSTF1 ABI1 WAPL PYHIN1 SMCO4 YRDC DCK CDC50A RBL2 MRPS21 TOMM70 ADIPOR2 MFSD1 DHRS1 APBA2 NDUFB6 SLC16A5 MORN1 SCAMP3 FAM219B CDC23 FFAR1 EPHB4 MIS18BP1 TOM1 CAPN1 AHR ATP11B RPAP2 PSMB6 RMI1 SMU1 MAP3K2 PRKCA ELOVL4 GLO1 SAMD4A CBX3 CD7 FZD2 TIMM10 H4C5 LMF2 RRAGA CYTIP STXBP1 FHIT ARMC7 SMAD3 CREB3L2 BTF3 ZZZ3 CCDC18 ABCC2 ITPKB MVD RNF144A PPM1M KRABD5 VAPA UBE2E1 AGPAT5 ANKRD17 ABCC4 MARCHF8 DDX23 SLC7A1 INPP4B CLIP2 AFG2B CD1D PTPN12 PCNX1 SMG5 TENT4A IGFBP7 PDZD8 NECAB2 NFATC1 INKA2 APTX ALG8 STMN1 UFD1 TMEM127 C1orf115 HNRNPA0 MMS19 RPAP1 CCM2 RALY DPF2 ACOT13 GCN1 PTPRA MON1B CTSK SCD GPRIN3 B3GALNT1 CD22 TSLIG3C CX3CR1 SPARC HTRA4 HPS1 PRMT3 KIAA0232 TUT4 NLRX1 SLC6A15 RNASE6 WHRN NXT1 SMPD1 PPOX SPEN RXRA NMB GRIK4 TAF4 MAD1L1 RAB20 PGM2L1 POLB CXCL8 VMA22 RHBDD2 RBM23 KCTD6 PTGS2 CNOT4 SIAH2 SYTL2 PLEKHA1 ZBTB4 AIF1 C1orf122 OVGP1 GSKIP DSP WBP1L TNFAIP3 BROX GAS7 NISCH SUPT3H CCDC117 SLC27A3 LIMK2 TTC27 CMIP CCDC12 PIM1 MRPL17 SBK1 HERC1 RESF1 DAAM1 MKRN2 TMEM106C ZBTB48 LRRC45 CLBA1 SELENOM APLP2 ACLY HLX ZMIZ2 CHST14 UBQLN1 CPNE5 RAP1GDS1 FNBP1 KCTD9 SLAMF6 CCND3 BNIP1 COL9A2 ASNSD1 CSNK2A1 APH1B TDRD9 CASC3 RUNDC1 PRMT2 SNX17 MAEA GALC MX2 CPT1A RANBP10 USP1 CEP85L PIAS1 SUB1 SERPINI1 CDK13 OSBPL2 RBBP5 CNFN TIPARP DUSP16 PRKRIP1 NCK2 OXLD1 RNF10 SMARCB1 GSTO2 RHOG ACTR1A DOCK10 EMG1 TNFRSF10A BTG3 ZNRF2 ADD1 SIL1 HAGH GAMT PRPF3 MBTPS1 STK38 CNN3 ERAL1 SEPSECS PDK1 GIMAP1 LONRF1 FYN C3orf62 VPS13C REG4 PTPRC SLC25A42 SEMG2 RASSF4 TSPAN14 GTF2H1 ANAPC16 BRWD1 TRNT1 ANXA11 USP7 ZBTB49 DIP2C THRAP3 NAA25 NNT LDHC SCARA5 SMPDL3A PSMG1 RBPJ HPS5 PSMD3 PHF19 CD1A SRA1 PTGER4 CD3D G3BP1 IL6R USP6NL DPEP3 CYB5R4 WSB1 RPUSD2 VAT1 SLC12A9 POLR3C HIPK3 THBS1 PFKFB2 TBXAS1 POGLUT3 GBE1 ZFAND3 ATF7IP DYRK1B CNOT6L PRKCD VPS13B YWHAG NPAT PDGFC APBB1IP DSTN CUL3 COLEC12 TPD52L2 CBX5 QRSL1 FBXO47 TPP2 RAB27A LHFPL2 AGFG1 S100A8 KLRG1 HSF2 AMT SYNJ2 CD5 GNA15 TSFM MPZL2 XBP1 DNAJC13 CCNC HMBOX1 CCR7 RNF167 UBN1 WDR25 GCH1 PDE3B MED22 ALCAM CHSY1 EBAG9 CRTC2 FGD4 DMAP1 NSD3 HM13 ZDHHC14 NFAT5 SHOC2 ARHGEF3 BMPR2 DR1 IL24 ABCF2 CEP192 RBM43 MED6 ENTR1 PTGDR CSTF1 CTDSPL TMEM70 UBE3C BAX CDS2 LIMS1 SLC25A11 TOB1 PKIB SLC12A6 VNN1 FCRL3 USP53 ELF2 TMEM243 SPAG9 DNAJB2 PPARD SLC8B1 CPEB3 LAMTOR3 TOP1 ARB2A NFKB1 CTSC EMC9 LPIN2 TST
